Paper: PMC7322865
Gene lists read by software from the paper's tables and supplementary files (Rummagene). Names were converted to human gene symbols, whatever the organism studied; row order is not kept.

Column: 13059_2020_2059_MOESM10_ESM.xlsx-Table_S9-Unnamed_1
Caption: allelic methylation and predicted binding affinities are also enriched among ASM regions (Additional file **10**)  Additional file 10: Table S9. CTCF and TF binding motifs that show strong correlations of PWM scores with ASM and are also significantly enriched among ASM loci
Genes (28): RXRA TFAP2A SPIC CEBPA BCL2 TRIM28 NFE2 DBP MYC TRIM63 YY1 SP1 MAF HLF SPI1 TCF7L2 NR3C1 CTCF SPIB MYEF2 NF1 HMGN3 FOS BACH1 JUN SOAT1 IL6 ECD
